Gene lists read by software from the paper's tables and supplementary files (Rummagene). Names were converted to human gene symbols, whatever the organism studied; row order is not kept.

Genes (5): CXCR4 GAPDH GATA4 NANOG POU5F1
Column: 13287_2018_794_MOESM1_ESM.docx-1-Table_S2_Primers_used_to_amplify_the_transcripts_during_real-time_quantitative_PCR
Caption: Dissociation Reagent (Thermo Fisher Scientific, Waltham, MA, USA) and resuspended as single cells in mTeSR™**1**  Table S1. Small molecules used for hepatic differentiation. Table S2. Primers used to amplify the transcripts during real-time quantitative PCR. Table S3. Antibodies used for detection. (DOCX 21 kb)

Paper: PMC5845228
